Paper: PMC13741071
Gene lists read by software from the paper's tables and supplementary files (Rummagene). Names were converted to human gene symbols, whatever the organism studied; row order is not kept.

Column: tau-15-10-368-supplementary.pdf-0-NGF
Genes (5): EGR1 FOSL1 PYCR1 SREBF1 TCF4

Column: tau-15-10-368-supplementary.pdf-1-Gene_symbol
Genes (6): BCHE MYC SERPINA6 SOX9 TFRC VWF

Column: tau-15-10-368-supplementary.pdf-2-Unnamed_0
Genes (59): ABL1 ADH1B AGTR1 ANGPT1 BBC3 BCHE CACNA2D1 CASP5 CCL2 CCNL2 CD40LG CDC25A CDK5 CDKN1A CDKN3 DNMT1 EDNRA FGFR1 FKBP5 FOSB FSTL1 GPR84 GPT GPX3 IL17RD JUNB KCNMA1 MAFF MAOB MEF2C MYC NFIC OXTR PCDH10 PCNA PDE4D PER3 PLAU POLD1 PTGIS PTGS1 RORA SERPINA1 SERPINA6 SFRP1 SOX9 TAC1 TACR1 TERT TFRC TGFB3 THBS1 TMPO TREM2 UCP1 UTRN VWF WEE1 ZEB2

Column: tau-15-10-368-supplementary.pdf-3-Unnamed_0
Genes (60): ADCYAP1 ADIPOQ BAG3 BRCA1 BRIP1 BTG2 CACNB2 CAMK2A CDKN2A CLIP3 CLU COASY DPYSL2 E2F7 EGR1 EHD2 ERBB2 ESR1 EZH2 FGF2 FOXP2 HSPG2 HTR2C IGF1 IGF2BP1 IL33 IL6 KCNH2 KCNJ8 KLF6 KRT14 MAPT MBNL1 MEN1 MMP1 MMP9 MOV10 NGF NLGN3 NR3C2 NR4A1 PBXIP1 PDE5A PPP1R12A PPP1R15A PYCR1 RGMA ROCK1 RYR2 SETD7 SGCE SLC25A4 SLC6A6 SLC6A8 SNCA SOD3 STOM TCF4 TRPS1 VCL

Column: tau-15-10-368-supplementary.pdf-4-Gene
Genes (61): ABCB1 ACTA2 ACTC1 ACTN1 ADA ADARB1 ADCY5 ADRA2B ADRB2 AKR1B1 ALDH2 ANK2 ATP1A2 BCL2L1 BRCA2 CACNA1C CACNA1H CDC20 CRYAB CXCL12 CYP1B1 DHCR7 DMD ETS2 FOS FOSL1 GAD1 GLDC GOLM1 HDAC4 HTR1B ITGA5 JUN KISS1 KISS1R LDLR LRRK2 MSH2 NFATC2 NR4A2 PABPC1 PGF PLA2G7 PLP1 PPARGC1A RASGEF1A RCAN1 ROCK2 RPS6KA5 SCN1B SCN8A SELP SHH SLC15A1 SPP1 SREBF1 TIMELESS TLR2 UCN2 VHL WFS1

Column: tau-15-10-368-supplementary.pdf-5-Unnamed_0
Genes (37): AKT3 AR ATF3 ATP13A2 BCL2 BDNF CASP2 CASQ2 DUSP19 E2F1 E2F3 ELN EPM2A F8 FASN FBN1 FLNA FYN HBB HSPA2 ITGB3 ITPR1 KLF4 LIFR MAPK4 MIDN NCAM1 NFIA PKD1 PRKACB PTGS2 S100B SCN4B SELE SKP2 STEAP3 TNFAIP3

Column: tau-15-10-368-supplementary.pdf-9-Checkpoint_gene
Genes (6): CD274 CTLA4 HAVCR2 LAG3 PDCD1 TIGIT

Column: tau-15-10-368-supplementary.pdf-12-Unnamed_0
Genes (23): AKR1B1 BCHE CCNL2 CYP1B1 DHCR7 EGR1 ELN FASN FOSL1 JUN KISS1 MYC NFIA NGF PGF PYCR1 SERPINA6 SOX9 SREBF1 TCF4 TFRC VHL VWF
